Source: Rummagene, which extracts columns of genes from supplementary tables. Genes are given as human symbols even where the study used another organism, and not in the table's order.

Genes (6): ABCC8 GCK HNF1A HNF1B HNF4A KCNJ11
Column: 12916_2019_1363_MOESM2_ESM.docx-0-Gene
Caption: Class 4–5 variants were identified in **2**  Table S1. Cases with class 3/4/5 variants identified in two genes. Table S2. Loss-of-function variants identified in ABCC8 and KCNJ11. Table S3. List of novel pathogenic (Class 5) or likely pathogenic (Class 4) variants. Table S4. List of known class 4–5 variants identified in ABCC8, HNF1B, KCNJ11, and INS genes. Table S5. Main characteristics of the 15 patients with HNF1B-MODY. Table S6. Main characteristics at the onset of diabetes in patients with monogenic vs. non-monogenic diabetes. Table S7. List of variants of uncertain significance (class 3). Figure S1. Main characteristics at diagnosis of diabetes in patients with monogenic diabetes according to the involved gene. Figure S2. Main characteristics at diagnosis of diabetes in patients with (M+) and without (M−) monogenic diabetes. Figure S3. Hierarchical clustering of 1495 patients with a clinical suspicion of monogenic diabetes. (304 ko). (DOCX 290 kb)

Genes (7): ABCC8 GCK HNF1A HNF1B HNF4A INS KCNJ11
Column: 12916_2019_1363_MOESM2_ESM.docx-2-Gene; 12916_2019_1363_MOESM2_ESM.docx-7-Unnamed_0

Paper: PMC6621990
